Source: Rummagene, which extracts columns of genes from supplementary tables. Genes are given as human symbols even where the study used another organism, and not in the table's order.

Genes (5): FGFR3, NFKB1, NSD2, MAF, CCND3
Column: 1471-2105-14-S14-S4.nxml--Gene_Name; 1471-2105-14-S14-S4.nxml--Gene_ID
Caption: male diagnosed with MM. The same eight key MM genes were used and table **3**  Filtered experimental data from cell line RPMI-8226ENSG00000112576ENSG00000068078ENSG00000178573ENSG00000109320ENSG00000109685

Paper: PMC3851429
